Paper: PMC8574957
Gene lists read by software from the paper's tables and supplementary files (Rummagene). Names were converted to human gene symbols, whatever the organism studied; row order is not kept.

Column: CTM2-11-e630-s001.xlsx-Table_S9-Table_S9_Association_of_human_adrenal_SEC_with_genes_involved_in_blood_pressure_regulation
Caption: preferentially in the adrenal and are involved in blood pressure regulation (Supporting information Table **S9**)  Supporting information  Click here for additional data file
Genes (1410): PAFAH1B2 CCDC141 HOMEZ LIPC OR4C16 NOX4 MEX3C FBN2 WNT7A PITPNM3 ZFHX3 TNXB TSNARE1 NEDD8-MDP1 LMAN1L AKR1B10 BORCS7 PRDM6 ALDH1A2 MYT1L DBH VCL LFNG BMPR1B TRPC4 ATP10A HERPUD1 HDAC7 SF3A3 FRY NDUFS4 PALLD LMO2 SP140L C1orf21 CCN3 SIK2 HAS3 TCF7L1 LRIG1 NPR3 SLC4A7 RBM47 LYRM4 CYP7B1 C1orf167 HGFAC TNNT3 MAML3 MKRN2 SGCD VKORC1 PLCG1 SPIB INS-IGF2 MARK3 TWIST1 GATA4 ZNF98 GAB2 TGFBR2 SYMPK ELFN1 PAQR5 CACNG5 SHROOM3 CCL20 SOS2 GLIS3 MED13L FAM219B PLCB1 KLHL32 DENND2B TBX15 TTBK1 GSDME TEX14 KDM2B GNA11 GNAS GLYAT RNASEH2B PRKAG2 ZZEF1 RERGL TYRO3 SPATA31H1 BRAP ZNF423 TUBD1 NIN GTF2I REEP3 ARHGAP25 C1orf185 SYNPO2L POU2F1 SYNJ2BP MYBPC3 PPM1E PDP2 CLIC4 NCOA7 SNRNP70 FADS2 DLST VPS54 CHST12 C22orf31 ITGB5 INSR CNRIP1 ADGRG6 LARGE1 ATP12A SVEP1 OLA1 POU2F3 ARL17B EDNRA PIAS1 ARL3 TGFB2 DRD2 FGF9 PAX2 SOX6 ARAP3 MEF2C EPC1 SENP2 UBE2E3 EHD4 CAMTA1 C14orf93 ZDHHC18 MYL3 NPNT LRP2 KDF1 NADK CCND2 CCT2 PUM3 HMGA1 HOXC5 DNAJB4 ZHX3 ATF1 FN1 SWAP70 BDNF GRIFIN SYNJ2BP-COX16 EIF4E SETBP1 DNM3 CRTAC1 OMD IGF1 ZFAND2A CCT6A NRG4 BMAL1 NMT1 HAUS3 TTN NIPSNAP2 CRTC3 CDKL1 CCDC68 BMP6 HEYL USP38 NYAP2 HOXD3 TAP2 PKDCC AGBL2 FBN1 YEATS2 LRCH1 RBFOX1 ADCY3 ODAD2 MDM4 EVA1C SLC17A6 VEGFA PHB1 SCAMP5 SUGP1 WT1 TASOR2 PTK2 CWC27 NREP BTN3A3 CFAP97D2 BICC1 RERE NDUFA2 FGD4 SIK1 LRP1B PIF1 ADCY4 PLPP3 ITPK1 TBX5 KCNQ1 EXOC4 HIVEP3 FTO CLNS1A CDC16 SLC25A26 JAZF1 KIAA0753 TNFSF12 EPHA6 PRKD3 CFDP1 DIP2B HSPA12A GIP HTR4 HECTD4 GNB1 PLXNC1 ASTN2 PLCB3 WDPCP NSD3 GDF2 NEDD4L TNR FOXP1 TSC22D2 EYA1 HNF4G TRAK1 FHIT NUP160 PLOD1 UGP2 RPP25 CRK ZNF804A AS3MT HDAC4 NAA38 AGBL4 ARHGAP27 RAPSN KANK3 CCDC6 CELA2B SLAIN2 COLEC11 CCDC34 PRKD1 NPBWR1 PDE3B KPNA4 UGT2B7 CPXM1 GEM NPPB CHFR TCF20 FBLN5 TNKS MXI1 HERC4 TRAFD1 MCPH1 HSCB SLC17A3 CSMD1 ARHGAP24 C12orf75 SEMA5B PPP2R2D ESRRG AGPAT4 SYT13 MARK4 PLXNB2 SND1 SLC2A4 TRMT10C LRBA AP3D1 GUCY1A1 FUT8 RGS3 PDILT EXOC3L2 SNRNP200 BCKDK H1-6 HMGA2 TNRC6B SIPA1L2 PML ZNF652 SH2B3 GNAI1 WNT2B PKD1 SPATS2L INPP5B PLEKHG1 DAPK2 TRPM8 MRAS SLC28A1 PRDM8 ALG9 PBRM1 SIK3 ITGA11 PHIP POLD3 RASL11A NXN NEURL3 ARHGAP12 COL4A4 SKI PIK3C2G TFCP2L1 BNIP3L RBPMS UBE2E2 PTGFR HLA-DQB2 RTEL1 RAMP1 SMCR8 MAPKAP1 ESR1 SLC35F3 NPPA MINDY4 ZBTB38 PECAM1 PHF13 PHACTR4 ATG7 TRIM36 FRYL ATP2B1 CDC25A SLC24A3 WLS FGF5 PTPMT1 ARHGAP15 CYP2C19 ZNF318 ARL14EP PTGES3 TENT5A CAMK4 HSD17B4 PLIN2 ELP6 NR1H3 LRRC23 TMEM107 CDH13 MYO9B TENM3 NOB1 CNTN6 GRB14 PPCDC MOB3B TRPC6 MKLN1 ATXN1 WARS1 ASB15 WBP1L MAST4 THSD7B CASZ1 SLX4IP CAPZA1 LUM HTRA1 DDI2 METTL15 SLC5A5 KIAA0040 FER DAG1 MLXIP GXYLT1 CAMK2B AKAP13 MUC1 SYT7 PDGFC SLC25A37 KCNK3 NIBAN2 COL4A2 ALDH2 PLCD3 SHH MYEOV PIEZO2 LSM1 HSPA4 RARRES1 CREB3L1 KCNJ11 NCAM1 SLIT1 INO80 BAHCC1 NME9 NUS1 ARHGEF25 GRB10 YES1 NDUFAF6 NDUFS3 TNRC6A GRIN2B OVCH2 ANGPT2 H1-7 SLC39A8 ALX4 NBEA CCNE1 SLC9A9 DCBLD1 PBX1 PLEKHA5 GSE1 SLCO3A1 CYB5B L2HGDH CD46 TRIM29 PREX2 PGBD2 EBF1 ANK2 BMP10 H4C13 SLC6A6 HHEX HS6ST3 TNS1 SLC45A4 MAPK4 BORCS8-MEF2B PIP4K2B UBE2D3 ARHGEF3 SORCS3 CLN8 ZNF521 HDAC9 ZFP91 LCTL ADK GPN1 PIK3R3 RABL2A AGT MRPL35 KAT5 AK1 CNTN3 SAXO2 MECOM RP1L1 GALNT13 GVQW3 ISG20 CTNNA3 MAP3K20 SETD7 SORBS1 GPATCH2L MORC3 SLC39A12 HOXC4 SLC30A3 ZBTB10 TBX20 HOXC6 ATXN2 STN1 PRDM11 RCC1 SCAP DDHD2 H2AC6 DPYSL2 WDR90 ADARB2 MIA2 CUBN NAA25 UNC13D RNF130 TANGO6 TNS3 PHTF2 HAX1 SEM1 DDX19B RRP15 MLIP NRG1 PSMA1 CTNND2 KDM5A TRAF7 HLX TP63 PRRT1 UBASH3B BUD13 COL9A3 SLC5A1 ADH1B CCDC30 BCAR1 TMPRSS5 BAG6 RAD52 DLK1 UVSSA ULK3 OR9Q1 TSHZ1 IRAK1BP1 CYP1A2 SGIP1 SPEGNB ELAVL3 RGS19 FADS1 RAC1 CCKBR DNAL1 CSNK1G3 DMRT1 IFNGR1 GJC1 FNDC1 IRX1 HRCT1 TERT BCL3 NPIPB2 H3C12 GOLGA8S ANO1 ZSWIM2 UST KCNK17 ZNF875 ADRB1 WNT9A NCKAP5 ACVR1C RERG YOD1 KLHL29 ZBTB41 CORO7-PAM16 DOT1L CHST15 GALNT18 OLIG3 FHL5 RUNX1 KLF7 BSX ACE PIK3C2A AMN1 ITGA9 MIX23 WDR7 GLT8D1 LAMC1 IKZF2 GLI3 HHIPL1 RRAS EHMT2 UNCX KANSL1 MYH6 FBXL13 SCAMP2 ERP29 CELF2 S1PR2 DENND2A BEND7 PDE10A RGS17 SYT1 MLF1 MICAL3 SLC12A9 CRYAA RPS7 SLC7A2 PRELID1 CEP164 DAPK1 FCSK MED21 CMIP EXD1 PPARD MRPL23 USP36 PKD2L1 FARP2 PSG1 RORB CDK17 RGS7 ARHGEF12 ATP1B1 CLCN6 CARS2 COL11A2 CPEB4 KAT2B HFE PDE8A HLA-DQA1 H2BC3 LACTB SLC7A1 ARHGAP29 HOXB7 UHRF1 XKR6 OR51E1 NME7 POP4 LZIC AHRR PLXNA1 CFAP251 COBLL1 ZNF827 PRKG2 LEF1 TRMT61A WWP2 FRMD3 PRKCE NAV1 MRC2 ZC3HC1 MCL1 PPM1G TRDN TMBIM6 MCF2L HOXA11 TMEM108 GMDS APOA5 SLIT3 KCNK5 IMPG1 COX16 ENPEP ADCY9 PRKACG CDH18 AFAP1 FBXL19 APOH CORO7 RPTOR PRKG1 MYBPC2 NFATC4 CNTN5 PLCE1 EBF2 GPR20 TSHZ2 ZNF831 SOX5 ANLN FAM13A SAYSD1 ZNF746 PINX1 GPX1 FRK RSRC1 BRD4 ARHGEF17 MAD1L1 OR52K1 SEMA4A IGFBP7 CFAP298-TCP10L KANK1 RBM43 NTN4 FYN RPS27L SCN2A BANK1 CLGN FOLH1 CYP11B2 BCL7B EEFSEC CSRP3 AP5B1 ARHGEF26 ZPR1 COX5A POLN CYP27A1 TMEM87B LYN RXFP2 WNT3A EVX1 SPRY2 CACNA2D4 NFAT5 TRIP12 FGR TRHR ATAD5 ZNF462 PUF60 TFAP2D NCAPH STAT3 CADM2 ITPR1 INPP5A RGS7BP CR1L OAF FAM162A GATA2 LOXL1 PTEN HSF2BP PCCB CDC42BPA TNS2 MEF2A PGPEP1 CYTH1 DUSP16 GPR19 PXMP4 ITSN1 ANKFY1 NOBOX CLOCK DOCK10 TRAPPC9 METTL21A VPS37D CLVS2 CYP20A1 MAP4 PLPPR5 DNAAF10 ADGRV1 DGKH TMPRSS2 NRBP1 DCLRE1A AEBP2 GML ZFPM2 OR2B6 IK TPRA1 CDC123 ADO VPS37A CACNB2 ACHE TCF4 SMG6 HS3ST3A1 LRRC3B FOXO6 CHST9 GPR137B DNAH7 VMP1 OPRL1 TBXAS1 AFAP1L2 MC5R OR4C11 APOA1 OR5F1 PLA2G12B RPH3A SZT2 ANKRD13A MTHFR ACVR2A GDF10 BTBD3 COLEC10 PFKFB2 SLC22A5 FERMT2 LIN54 ADGRD2 TRIB1 CYP17A1 MECR TNN ARID5B TNFRSF17 IZUMO4 CETP OPRK1 BRD1 CELSR2 RBPMS2 BHLHE22 EPB41 DLEU7 ECRG4 GNG7 CCM2 DLL1 PDLIM5 PPP4R3B AZIN1 MMP14 MLLT3 GCKR SYNE1 TUBB1 PSMB3 ZKSCAN1 PLK2 GPATCH2 SRRM1 C11orf24 CDKN1B LRRC8C NUP205 OR4A15 FKBPL EYS AUTS2 SLK XPO1 PHLDB2 EQTN DPEP1 PIP5K1B NCALD CACNA1D ZC2HC1C UQCC1 OVOL1 PXDNL GABBR1 BCAR3 PHC3 MX1 CTNND1 ARID1B SEZ6 SENP7 OCIAD2 LPP ADAMTS7 CDON GIPC2 PRXL2A NCOR2 FAM186B HIC1 PNKD CHLSN PABPC4 MXD4 HNF1A ABCB11 PALM2AKAP2 KCNJ5 MAPKBP1 PCP4 KIF26A SLC20A2 HOXA3 AREL1 TSBP1 MYO16 ZFP36L1 MTCH2 WIPF1 HIPK2 ENG KCNE4 BZW2 SNTG1 HNRNPA1L3 POM121C ERAP1 MYB C6orf15 WNT9B PLEC SYT14 RB1CC1 SBF2 TTYH2 PTCD3 VIPR2 ZNF589 ADAMTSL1 IGF2 TLCD5 LMO1 NRXN1 CUX2 FLNB APOC1 NOX5 FAM193A SLC17A2 NHLRC2 CABCOCO1 LIMD1 FOXP2 PRPF40B ABO TP53 MERTK NEDD8 ZSWIM7 OR4A16 GCK SBNO1 KCNMA1 AXIN1 ST7L TTC28 CNTNAP5 SUFU CERT1 SNX31 SOX7 NPR1 ARHGAP42 MEIS1 MOV10 CADPS SEMA4C PTPRF EHBP1L1 FES GIMAP7 LINGO2 ROPN1L C1GALT1 PPP1R1C GRHL1 PIBF1 CD160 FNBP1 MRO CRB1 SEMA3C CCDC33 LMTK1 NBN PEPD MLXIPL CSK ALPK2 TRPM7 FOXO3 IER5L PSMB7 TM9SF2 MCM9 CENPP PRRC2A ADRA1B SLC22A7 MYH11 APOLD1 FBXO38 FGF8 BAG3 LPL ACOX1 SNX6 PREX1 OPCML TBL2 IGSF5 TCEA2 PLEKHA1 GNAO1 MXD3 IP6K1 NDP PDE3A PALMD PTPRN2 CHMP1A RBM33 STIM2 CLEC12B RDH10 NOS3 DACH1 ADORA1 ENOSF1 ZMYND19 UGCG PCDH17 BCKDHB TMBIM1 TMEM255B KERA ZNF100 PAM PHF21A KIF2A CREB5 KIF18A CELA2A XPR1 RBM26 DVL1 NUDC NT5C2 BCL2 KMT5B RRP1B GIPR FGD5 POLK JCAD ARAP2 FBXO33 CACNA2D2 RTN4 COX14 RAB31 RFX6 ZNRF3 PRKAG1 ANKDD1B DNMT1 OAT STXBP5 CDK14 RAPGEF5 ZSCAN2 UBE4A NRCAM GOSR2 ARVCF YPEL2 RGS6 PAX6 SRFBP1 TBC1D19 CDC14A USP4 CEP170 POC1B CTBP2 COMT EPN2 SERPINB7 C8orf88 IRF6 PSD4 DCAF4 PPP6C THRB ZBTB17 RBMS3 SULT1C3 CCDC197 KCNB1 PIGL MED30 ANK1 CLPB RBMS1 HYDIN MAL2 KIF5B BCAS3 OPRM1 MSRA CERS5 CREB1 DNAH3 POC5 NCR3 PPL COL21A1 SKAP1 KLF14 TM6SF1 REXO1 FBRSL1 TRIM59 KIAA2013 FBXO15 ZMAT2 EVL PTPN11 MMP26 TEX2 ALK PCDH18 KALRN ZNF101 LRRC55 OPA1 ERG PSMD5 FER1L5 HIBADH TMEM161B NHERF2 FIGN PRKN PLEKHH1 TCF7L2 MYRFL TTLL6 ATL1 ABCA12 TDRD5 ASXL3 CDH19 UMOD SH3TC2 UBAP1 CRIP3 HIVEP2 SCAF1 DNAJB6 TRIO LIMA1 SORBS3 TMEM219 SCAI H4C3 GDF7 SPSB1 CEP120 APOE MBNL2 OR2B2 ARSJ THADA SHB CPS1 PDE11A CPLX3 WAC SDCCAG8 ID1 FAM167A CHD6 ABHD17C CYB5R2 TAF4 MIIP NBEAL1 SLC8A1 LTBP2 DDX5 TBX2 EML1 PPP3CC IRAG1 PKHD1 RPS6KA2 PIGC UTP25 CDCA7L SMARCC1 SEPTIN9 TASOR TLN2 STK39 ZFAT MAPT DCDC1 APOB ADRA2C ANKRD34B IQUB SARNP REN RASIP1 MAPKAPK5 HSPB7 RABGAP1 THSD7A SNX16 YAF2 H2AC4 RSF1 HLA-DRB1 PLCXD2 NFKBIA SLC14A2 PODXL TENM4 ADRB2 PIPOX ULK4 LRRC10B SLC35F1 TBC1D7 TOGARAM2 SEMA5A PDE5A P3R3URF-PIK3R3 SUGCT SERPINA1 CNTN4 THSD4 CDK6 CYP2C9 ROBO1 ACMSD ZNF385B SIPA1 SYNPO2 PRDM16 BTN3A2 ARL14 HAUS8 PPIG FXN LSP1 CACNA1C SLC25A47 STK38L CYB5D2 PRKCA BTRC CDH20 SPINDOC DGKZ MEF2B DGKB TRIOBP EFEMP1 PROCR SERPINB2 NRIP1 CDCA2 TPRG1 EIF2AK4 PPP2R5E BANP OCIAD1 FGF18 RNF168 TMEM131 TNFSF12-TNFSF13 RGL3 RYK WFDC1 SPR GPC6 NGF IGFBP3 SMOC1 ANK3 TRHDE FHOD3 FOSL2 ATPAF2 CDKAL1 DTX3 NACA STARD6 IP6K2 IRF5 CHD3 CEP68 PSMD11 LATS2 PTPRD C20orf203 GTF2B GNB4 TAFA2 ZBTB20 LRRC10 ARRDC1 TCHP PTCD2 ANKRD26 ERBB4 NEK10 STK25 PROX2 GRM7 DRC3 ARHGAP26 TBR1 ZAP70 NFATC2 KLF2 WASF2 PKN2 EPB41L2 ARL15 USP8 STK3 CYP26A1 SLMAP ABCA3 EXT1 PHACTR1 EML6 ZNF618 FBXO17 KDM4B LCORL EDN1 VARS1 KANK2 WASF3 AJAP1 DNAJC18 GPBP1 UBE2I SAMD4A FURIN KDM6B PDE1A PCNX3 DYNC1LI2 AMPD3 GUCY1B1 TDRD15 JPH2 ZCCHC8 TEC ACOXL SPSB2 FAM174B BAZ1B CNNM2 AKT2 MME DNAH2 OSGIN2 SMOX PLEKHA7 ATXN7 FAM174A MPPED2 LRP4 HDGFL3 PIP4P2 UBE2F ARHGEF15 FOXC1 SETD3 FTMT OR5B12 EXOC6B PAX8 HEATR5B LHFPL2 TOP3A HRH1 NUCB2 PPP2R3A SPTSSB

Column: CTM2-11-e630-s001.xlsx-Table_S9-Unnamed_1
Caption: preferentially in the adrenal and are involved in blood pressure regulation (Supporting information Table **S9**)  Supporting information  Click here for additional data file
Genes (222): ANO4 DRGX GML ASTN1 CLRN1 PLBD2 PHOX2B INSM1 ARHGAP36 MCF2 PCDH15 ATP2B3 CYP11A1 CYP11B1 ABCB1 SLC23A2 DHCR24 CACNA1B PPP1R17 FNDC4 NGB KLHL4 SCG2 EPHA8 PDGFD DRD2 FAM135B CHGB SMIM10L2A PEG10 RXFP3 IZUMO1R GJD2 NPY NPTX2 DBH UNC5A LRRC38 KCNH5 BABAM2 C1QTNF8 GNG8 FNDC9 CYP2W1 TMIE L1CAM CALY MCOLN3 MRAP KCNN2 VSTM2A GRIK1 CACNA1I GHSR MCF2L2 HDHD3 LRRN3 SEPTIN4 TMEM130 SLC10A4 TUBB4A HSD3B2 NTRK1 KCNA4 ALAS1 RAPGEF4 AKAIN1 RGS7 CTSA APOE TAFA3 RGN SLC16A9 ZNF331 INSRR ST3GAL5 PHOX2A UCP1 SERPINA5 NCAM2 CYB561A3 NDRG4 AMHR2 PABPN1L HSFX4 TPD52L1 RMDN2 FAM43B GSTA1 AADAC C2CD2 TCEAL6 RTL1 TAFA4 EVX1 KCNK9 MYO7A CELA1 ADGRV1 SORCS3 KRTAP13-4 HOXA5 STK32A FGF11 SLC27A6 CHST6 ST8SIA5 GASK1B RALYL FLRT1 MC2R TH SLC47A1 ADGRA1 CARTPT ALKAL2 GSTA4 PAPSS2 DIABLO CYB5B RFX6 NRIP3 WNT8B SLC40A1 PIRT FDXR AVPR1A MGARP BRINP2 RIMS2 DPP10 CYP26C1 SATL1 NKAIN1 CAMK1 DGKK VAT1L AS3MT SCD5 SNCG GRAMD1B TMEM179 MINAR1 CAMK2N2 GALR1 KCNJ5 SCARB1 LRRTM3 PCSK2 CREBL2 PNMA8B ASB4 NGEF TLX2 UNC80 C4B PNMT SLC6A2 MAP3K15 ZNF280A GPRC6A FGF12 CALN1 RUNDC3B CELF3 GSTA3 TRPC7 CIMIP2B AKR1B1 PPM1E GALM LONP1 KCNMB4 NR5A1 LUZP2 MAPK4 DLX1 CBLN4 AKAP7 KCNQ1 CRYBA2 PENK DNER VWA5B2 SLITRK4 EPHX1 FNDC10 RARRES2 ADAMTSL2 RDX MAP3K5 PRLHR ZNF275 CHRNB4 DNAI3 CYP21A2 NR0B1 FDX1 INHA NXPH1 WHRN QPCT KCNK2 CYP11B2 CTNNAL1 RAB3C H3-7 DLK1 TCP11X1 PNMA6F NOX3 KCNK3 INSM2 ACSBG1 ECE2 SLC18A1 STAR SOAT1 CYP17A1 CHRNA3 SNTB1 TM7SF2

Column: CTM2-11-e630-s001.xlsx-Table_S9-Unnamed_2
Caption: preferentially in the adrenal and are involved in blood pressure regulation (Supporting information Table **S9**)  Supporting information  Click here for additional data file
Genes (489): CTDSP1 GNG7 LASP1 GYPC FOSB CAPNS1 SLC12A4 SH3PXD2A VAC14 GDF15 PDE8A PTMA NDRG1 RASA4 PRKCD ZBTB7A JADE1 IQSEC1 CSNK1E TBX3 HSF1 CLUH MTCL2 WSB2 PDXP KLF9 BAHD1 SLC25A25 LARP1 SCNN1A CD9 PSMA7 PPCDC LONRF2 B4GALT1 TMEM204 NISCH ZBTB16 ATP6V0C PXN TOM1L2 ZBTB38 MYO9B THRA GRHPR CTDSP2 PTBP1 EPHA2 CSRNP1 LRRC75A AKT1 H4C15 CSNK1G2 EPHB4 FDXR BHLHE40 GTF2IRD1 DLG5 PIK3R2 HDGF ZEB2 AKT2 CLEC3B RPH3AL DIAPH1 NAPA ZNF516 SLC25A37 PPTC7 CTSD SBNO2 COX19 PDXK WHRN CPEB2 KIAA1671 NECTIN2 ZBTB17 TNS1 CCR7 AMOTL2 GRK2 TGIF1 VPS51 CANT1 NHSL3 BCL9L SAMD14 ACACB ZNF787 SIL1 HES1 ATP2B4 TRAF3IP2 TRAF1 TTYH3 RNF144A PACSIN2 CHD9 HS6ST1 SGMS1 RAB31 PLEKHH3 DDIT3 GRAMD4 CREB3L1 CREB3L2 PRRC2B NR4A2 TCEA3 C1QTNF1 RASA4B AOPEP SPTAN1 ARID1B RHOF SKI BAHCC1 PSMD1 MFAP4 PLA2G15 PPM1F MED15 DHCR24 ZC3H3 GTF2IRD2B TRIB1 TOM1 ATP6V0D1 CYP21A2 UBXN6 NFIC ATP6V0A1 STK35 CAMKK1 RREB1 BAD SLC37A2 RBM47 CTSB GPX4 SLC16A3 CSDC2 NIBAN2 GZF1 GPI METTL9 SIN3A NADK TBC1D2B EEIG1 CD63 DAZAP1 TMEM43 DLGAP4 SH3PXD2B GGA1 CBLN3 RERE LDLR NCOR2 TOB2 CCDC85C BIN1 ZCCHC14 NR5A1 RALGDS JADE2 BTBD19 H6PD TRIM8 GLRX VSTM4 SERPINB6 POLD4 SMG6 PPP1R37 SH3BP2 TXNIP NHERF1 ZC3H4 PER1 SORBS2 GATAD2A CNOT12 SLC29A1 PKM MAP3K14 PWWP2B SIAH2 TNIP1 ARHGAP1 ZMIZ1 SLX1A LONRF1 NDRG4 MIDEAS DDR2 DAB2IP FLOT1 RNPEPL1 AHDC1 ALAD TCIRG1 PPP1R18 SLC23A2 CBFA2T3 ING1 RAP1GAP CERS2 TPCN1 DNM2 KDM6B SOX13 EEF1G ZBTB7B MRPL23 POR MYO7A UNC13D NCS1 MXRA7 PTPA SP3 ARID1A CPT1A NAB2 HS1BP3 PRKCH MXD4 IFFO1 RNF213 SEMA4B ITPKC GM2A TRIOBP MAPKAPK2 HIP1R SLC25A29 NHERF2 CDC42EP4 ANAPC16 KLF10 KIRREL1 STOM ABCC3 RBP1 ST3GAL1 CYP17A1 GPSM3 TEF ZFP36L1 ZBTB25 TBC1D14 SMAD7 TSPAN18 ZFP36 C1QTNF6 PACSIN3 ALDH3A2 TPI1 OAZ1 SSBP4 SH3BP5 CYP11B2 RAI1 VAV2 URGCP-MRPS24 ERGIC1 MTHFR SUSD6 BRD2 YWHAG RDX BCL3 SRC CAPZB EPHX1 NR2F6 VASN CCND2 GLIS2 ST3GAL4 LZTS2 CARD19 BIN3 TMEM184B ERN1 SHISA8 SCARB1 MIDN ZBTB4 DNAJB12 SLC6A6 RARA PHLDB1 MYH9 TMEM127 CHKA USP2 STARD10 KLHL21 AKR1B1 FZR1 SPESP1 FBXO16 MAP2K3 FUZ TOB1 NOL4L MICALL2 MBNL2 SH2B3 KLHL29 SMARCD3 OAF IRAK2 SPC24 EFHD2 ABLIM1 SREBF2 PEDS1 ZNF217 CUEDC1 UBE2M CREBL2 MAN2A1 CCDC85B TNFRSF1B PLEC IL1R1 TNS3 CFLAR TRAK1 SERTAD1 KCTD5 PITPNM2 SORBS3 IFFO2 PBX1 PPP2R1B ANKRD11 KLF11 ECE1 CIC GET4 CMIP SPRY2 MYC TRAPPC3 IRS1 NRP2 FTH1 SERPINH1 IRF2 LRRC41 HSPB7 PLXNB2 MAFK AP3D1 LSP1 PKIG ABHD2 BCL6 SMARCA2 TMEM94 DMPK UNKL KDM4B JUND CTBP2 FOXK2 PLCD3 EGFR IRF2BP2 MTSS1 ZMYND8 RANBP3 NME4 PSMA6 KCNQ1 KCNK3 ITPRIP PISD COMT FOXO3 SLC47A1 MT2A EHD1 LHFPL2 IL4R GNAI2 GRAMD1A TNS2 FAH EPB41L1 SSBP3 MOB3A FBXO31 PLEKHA2 SQSTM1 GSE1 MSI2 ID2 DENND2B LRP5 TRIB2 BAZ2A LLGL1 TGFBR3 UTP11 PCGF3 NDST1 GALNT2 VEGFA ELL ABCA1 SLC39A14 ABCF3 KLF13 CD276 MAZ CCDC97 PPP4C KSR1 BRD4 INAFM1 RAPGEF1 BCAR1 TFEB MAP3K12 TSC22D2 BRI3 CIRBP DBP EHMT1 SEPTIN9 HDAC4 DNAH2 ATF4 GRAMD1B SH3GL1 NDUFS8 LMNA MRAS CDK2AP2 METTL16 GOLGA3 CD81 FHOD1 NR4A1 CHST3 HDAC7 SDC3 TTC7A DYRK1A PLEKHO1 C2CD2 MGRN1 RHOC SKIDA1 MEF2D MEIS1 DNMT3A MAPK13 CEBPD BRD3 TRMT61A ACTN4 PIM3 SLC9A1 SYNJ2 TNFRSF12A GIGYF1 ULK1 SYNPO FAM222A UQCC5 FOXK1 CXXC5 UCKL1 TENT4A RIN3 JUN RAB20 MTFR1L DPYSL2 CCDC12 STK40

Column: CTM2-11-e630-s001.xlsx-Table_S9-Unnamed_3
Caption: preferentially in the adrenal and are involved in blood pressure regulation (Supporting information Table **S9**)  Supporting information  Click here for additional data file
Genes (15): KCNJ5 ADGRV1 CYB5B RGS7 EVX1 RFX6 MAPK4 SORCS3 AS3MT DRD2 DBH APOE DLK1 GML PPM1E

Column: CTM2-11-e630-s001.xlsx-Table_S9-Unnamed_4
Caption: preferentially in the adrenal and are involved in blood pressure regulation (Supporting information Table **S9**)  Supporting information  Click here for additional data file
Genes (66): PLEC MEIS1 TRAK1 BCAR1 ZBTB38 PLCD3 KDM4B HDAC7 TNS1 PPCDC SPRY2 VEGFA MYO9B MRAS LHFPL2 PBX1 GNG7 NCOR2 WBP1L SKI LSP1 ZBTB17 SMG6 BAHCC1 OAF KLHL29 TNS2 RAB31 FOXO3 TRIOBP BRD4 ZFP36L1 CTBP2 MRPL23 TRMT61A HDAC4 RERE SH2B3 TRIB1 SORBS3 CCND2 CMIP MXD4 CREB3L1 TNS3 NHERF2 ARID1B UNC13D BCL3 SLC6A6 HSPB7 GSE1 AP3D1 PLXNB2 TSC22D2 PDE8A NADK COMT MBNL2 DNAH2 SLC25A37 MTHFR DPYSL2 RBM47 AKT2 KDM6B

Column: CTM2-11-e630-s001.xlsx-Table_S9-Unnamed_5
Caption: preferentially in the adrenal and are involved in blood pressure regulation (Supporting information Table **S9**)  Supporting information  Click here for additional data file
Genes (15): NDRG4 FDXR SCARB1 SLC23A2 AKR1B1 C2CD2 RDX GRAMD1B DHCR24 CREBL2 NR5A1 SLC47A1 EPHX1 CYP21A2 MYO7A
